Gene lists read by software from the paper's tables and supplementary files (Rummagene). Names were converted to human gene symbols, whatever the organism studied; row order is not kept.

Genes (10): MAP4K4, TUBB3, KEAP1, AKT2, TP53, ZEB2, FUS, ZEB1, EIF4E, PDCD4
Column: fonc-12-965231.nxml--Cancer
Caption: miR-200 family members reduce drug resistance in most cases ( **Table 7**)  Regulation of drug resistance by miR-200 family membersBreast cancern/dLiver cancerBladder cancerSUZ12 and ROCK2TUBB3ATG12, E2F3, p70S6K1, SUZ12ZEB2DNMT3A/DNMT3BAKT2Colorectal cancerEIF4ETP53FUSPDCD4KEAP1MAP4K4ZEB1

Paper: PMC9492973
